Paper: PMC5025192
Source: Rummagene, which extracts columns of genes from supplementary tables. Genes are given as human symbols even where the study used another organism, and not in the table's order.

Column: pone.0162592.s007.docx-0-Gene
Caption: In addition, we determined two patients with C9ORF72 variants: c.1138T>G (p.F380V) and c.146C>G (p.T49R) (**S2 Table**)  Variants identified in C9ORF72, CHMP2B, FUS, TARDBP, VCP genes and synonymous variants in MAPT, GRN.na: not available; dbSNP: single nucleotide polymorphism database; ID: identification.(DOCX)  Click here for additional data file
Genes (6): MAPT, GRN, CHMP2B, FUS, VCP, TARDBP
